Paper: PMC11717778 (part 1 of 2)
Gene lists read by software from the paper's tables and supplementary files (Rummagene). Names were converted to human gene symbols, whatever the organism studied; row order is not kept.

Column: 12672_2025_Article_1780.nxml-Table_1-Gene_symbol
Genes (84): EPHX2, FKBP10, PCCB, HIBADH, GPT2, PDHB, ACAT1, ACSF2, BID, MAOA, HMGCS2, ALDH6A1, MTFP1, LDHB, NDUFS1, LARS2, FABP1, OXCT1, SLC25A5, ACLY, ACAA1, ACADM, FDXR, ACADSB, HOGA1, AGMAT, DBT, ACAD8, DCXR, ABAT, LDHD, SLC25A29, L2HGDH, HADH, MPC1, UQCRC1, CYP24A1, HIGD1A, ADHFE1, HAO2, UQCRFS1, NT5DC3, ACOT11, OXNAD1, ACSL6, MACROD1, PDHA1, APOO, SHMT2, AUH, SUCLG1, EFHD1, GOT2, PRODH2, OAT, AGXT, CKMT2, BCKDHB, OGDHL, SFXN2, CAT, AMT, PPM1K, SLC25A30, FDX1, GLRX5, PCCA, SUCLG2, NNT, BDH1, ARG2, ACSM3, GLDC, FECH, SLC25A35, BNIP3, AK3, COXFA4, ALDH4A1, SPHK2, MRPS25, PDK1, PC, PRDX4

Column: 12672_2025_1780_MOESM2_ESM.xlsx-Supplementary_Table_1-Unnamed_1
Genes (1133): GCSH, MRPS30, ABCB7, GLYAT, PYURF, MT-ND1, MRPL21, LONP1, SLC25A4, PDP1, PHB1, C8orf82, TRMU, ETFBKMT, DBT, NADK2, PDF, AGMAT, PMPCB, PNKD, RMND1, BNIP3, COA4, DMAC2L, ISCA1, C15orf61, MAIP1, QDPR, SUCLA2, COX6B1, ETFB, CYP27B1, MRPL40, PITRM1, DNAJC11, MAVS, MPV17L, BCL2, ANGEL2, TIMM29, YBEY, MIMS1, COX7C, RDH13, PRDX6, LAP3, ETHE1, FTMT, MCRIP2, FAM162A, SMIM20, HAGH, MPV17L2, BAK1, ECI1, ECH1, COX7B, HSD17B8, NLRX1, MRPL4, CRY1, SOD1, GPX1, VARS2, OCIAD2, MFN1, HTD2, IMMP1L, SLC25A47, SDHAF4, COQ8A, SLC25A40, SLC25A16, UQCRB, CLYBL, PDHA1, UQCRFS1, SLC25A3, MT-ND4L, SLC25A1, MRPL11, POLRMT, RTL10, ALDH2, HSPD1, ATP5F1B, MCEE, TIMMDC1, TMEM11, BCAT2, METTL15, NDUFAF7, NUDT13, GPAT2, FH, FOXRED1, CHCHD10, GSTK1, ATP5MJ, MTARC1, PDP2, ACSM2B, SUCLG1, STAR, SLC25A11, ATP5F1A, UQCRC2, NDUFV3, SDHC, DNM1L, NDUFA3, SDSL, HPDL, ETFDH, ATP5PO, COX8C, PRIMPOL, ACSF3, ALDH7A1, SELENOO, HDHD5, TXNRD1, TFB1M, TIMM50, AKAP10, COQ6, NUDT2, ACACB, OSGEPL1, PHB2, VDAC2, SLC25A36, ARMCX6, TOMM20, MRPS14, IMMP2L, SUPV3L1, MMUT, NIPSNAP3B, THEM4, SFXN3, COX14, HTRA2, TEFM, MRPL43, ALDH5A1, NDUFA7, DDX28, ACSM5, SLC25A39, ALAS2, HIBADH, ACADS, OCIAD1, GUF1, NDUFA13, GRPEL1, CARS2, NDUFS4, HDHD3, DGUOK, SLC25A33, COX7A2, SLC30A9, CKMT1B, GPX4, COX11, TOMM40L, RDH14, ADCK5, MRPL3, GHITM, MYO19, DMAC2, SLC25A24, COQ9, ALDH6A1, MTIF3, UQCR10, ALDH1L2, BNIP3L, SETD9, PRELID1, PPA2, TOMM6, MCCC2, ARG2, HSCB, TMEM14C, CASP8, COQ5, STOM, COX6B2, DCAKD, TACO1, LYRM1, ADCK2, PINK1, CHCHD1, MMAA, DHX30, FDXR, TOMM20L, FDPS, HINT3, NDUFB5, FIS1, CMPK2, NUDT8, DNAJC4, MRM1, MRPL18, MRPL57, NDUFC2, MPC1, IARS2, SLC25A43, AGPAT5, LDHAL6B, TIMM9, USP30, ALDH4A1, NT5M, MRPS27, NDUFB11, BCL2L13, CSKMT, RFK, PRODH, EPHX2, OGG1, DLAT, MYG1, SERHL2, MRPL47, TMEM205, TIMM17B, UQCC3, HCCS, CHDH, MRPL10, COA3, COQ8B, LRPPRC, FAM185A, CPT1A, CA5A, SFXN1, IDH2, XPNPEP3, BCL2L1, FHIT, FASTKD2, CCDC90B, NDUFAF8, NDUFA2, CHPT1, MRPS16, DHRS7B, UQCRQ, SLC25A45, TFB2M, NSUN3, ECHS1, MCUB, HEBP1, NUDT5, MDH2, CKMT1A, TOMM5, PTPMT1, MRM3, MRPS21, SLC25A53, HMGCS2, MRPS18C, PEX11B, PDK1, TFAM, MRPL33, COASY, MT-ATP6, MSRA, CS, CCDC51, HSPA9, GRHPR, SERAC1, GCAT, OPA3, MPC1L, ALAS1, CA5B, IDI1, RNASEH1, DAP3, PRORP, ACADVL, COMT, ASPNAT, VPS13D, MRPL53, NDUFS3, GPD2, HSPE1, CKMT2, AKR1B10, MUL1, PTRH2, DELE1, MTX3, PARL, ME3, ATAD1, PISD, NOCT, MTX1, NUBPL, MGST1, NDUFA12, SDHAF2, FTH1, C1QBP, ADHFE1, ATP5F1C, FKBP8, ALDH1L1, MRPL20, MFN2, LYRM7, IDH3B, SLC25A23, MRPL48, NDUFS1, HTATIP2, BCL2L11, PCCA, MT-ND5, TTC19, MGME1, MICOS10, AGK, TRMT61B, SLC25A19, MTFMT, TMLHE, ABCD2, MRPL39, DLST, IBA57, MRPL22, GOLPH3, RPUSD3, ABCB8, ACOT9, AK3, HADHB, TIMM22, TIMM21, SLC25A27, CYB5R3, COX20, LACTB, TDRKH, ACACA, UQCC4, C6orf136, PCK2, NDUFA5, NDUFA10, NGRN, AKR7A2, PAM16, ATPAF2, PRELID2, TOMM34, SLC25A35, LETM2, ACOT7, MRPS31, NDUFB9, SSBP1, SLC25A41, SLC25A29, TRMT5, AKAP1, UCP1, PDHB, NDUFB4, FBXL4, MT-ATP8, ACAA1, DNAJC19, DMPK, ABCA9, MRPS34, MCL1, PDK3, RMDN3, TIMM8B, MIGA1, AFG1L, ATP5ME, ACSF2, MICU2, GTPBP10, GLDC, IDH3A, SPATA20, SLIRP, SLC25A15, ARMCX1, ROMO1, BID, RBFA, MRPS35, ALDH3A2, TOP1MT, PRDX2, MARS2, RCC1L, MRPS5, ERAL1, NUDT6, MT-CO3, BCL2L2, TIMCC, BLOC1S1, LIG3, BOLA3, PDE2A, CHCHD2, ARMCX2, MIPEP, OXCT1, CHCHD4, SMIM8, TMEM186, GFM2, GLYCTK, CHCHD5, OXCT2, FAHD2A, MRPL44, PMAIP1, ATP5MF-PTCD1, SDHAF1, FASTKD3, TRUB2, SLC25A14, GCDH, PNPO, DHRS1, TOMM7, NDUFV2, PRDX4, MPST, PCCB, NDUFA1, ACOD1, ECHDC1, MGST3, UCP2, UQCC1, FASTKD4, SEPTIN4, GLOD4, PTRH1, PXMP2, HADH, AGXT2, CMC1, MRPL36, CLPB, MTARC2, COQ2, NME6, ACSL6, MALSU1, MT-CYB, NMNAT3, NDUFAF3, KMO, PRXL2A, ANTKMT, TIMM44, RPUSD4, SURF1, TAMM41, FUNDC1, TMEM70, MTRF1, RTN4IP1, GRPEL2, COX7A2L, SARDH, NTHL1, GFER, MLYCD, PTGES2, MTIF2, COA6, UCP3, CYCS, ABHD11, MRS2, COQ4, METTL4, C2orf69, COX17, ETFRF1, MTERF2, MTG2, MRPL50, OXLD1, TIMM10B, COX18, ATP5MK, RAB24, YRDC, HINT2, MTO1, AMACR, BCO2, COXFA4L3, NIPSNAP2, BAD, MTG1, AIFM3, FASTKD1, NAXE, SLC25A13, NDUFB8, MIX23, ALDH1B1, NDUFAF1, PET117, PPIF, PLPBP, SLC25A37, PMPCA, PLGRKT, BCKDHA, ACSL1, FUNDC2, CISD1, FDX2, DGLUCY, ACADM, LACTB2, HINT1, SLC8B1, NIT1, TK2, NDUFAF4, NBR1, GFM1, PIF1, NFS1, NDUFS5, TRAP1, COXFA4, CRYZ, COX6A1, SND1, POLG2, MRPL16, COA5, HSDL2, MUTYH, ACADL, DHRS4, MRPL32, SLC25A46, BCL2A1, RHOT2, YME1L1, MRPL27, CYP11B2, MMADHC, AASS, ISCU, PPOX, SDR39U1, TIMM13, UQCC2, POLQ, SLC25A20, PRDX5, POLG, BCKDHB, COX6C, SPHKAP, MRPS2, MTERF4, LDHB, SLC25A32, WARS2, PREPL, NARS2, FXN, ACSS3, UQCRC1, MGARP, MRPS28, MRPS26, GTPBP3, NDUFB3, NRDC, ISOC2, TIMM23, PARK7, ABCB6, MTFR1, TXNRD2, NAGS, IMMT, GARS1, COX16, REXO2, FAHD1, MRPL58, RECQL4, NDUFS6, MTRF1L, FMC1, NUDT19, DHODH, ACOT11, MRPS11, BCS1L, MIEF2, GTPBP6, LIPT2, BAX, TRMT10C, SLC25A38, MRPL12, PTCD1, ACADSB, KYAT3, ME2, FASTKD5, ARL2, FPGS, MRPL30, SLC25A51, SUCLG2, SLC25A52, DNA2, MRPS25, TRNT1, PCBD2, TWNK, SCP2, MTHFD2, MTERF1, GLS2, NIF3L1, MRPL35, OTC, AIFM2, L2HGDH, SLC25A6, CRAT, BOK, PLD6, NDUFB7, ACSM3, RSAD1, AURKAIP1, LYRM9, ARF5, MOCS1, ACAD11, MISO1, TMEM126B, CEP89, HSDL1, QTRT1, SLC25A22, MTHFD1L, TOMM70, PLSCR3, COX15, TOMM40, MSRB2, NAXD, SIRT5, PANK2, QRSL1, NFU1, COX6A2, TIMM17A, SLC25A30, NDUFC1, ALKBH7, DCXR, SUOX, FABP1, ABCB10, MT-ND4, SYNJ2BP, APOOL, PYCR2, PDHX, BPHL, MRPL9, MTRES1, PDPR, SDHD, MIEF1, CYC1, MECR, MRPS18A, TCAIM, ACAD10, DBI, UNG, PDE12, METTL17, SPHK2, BCL2L10, PABPC5, MSRB3, MRPS22, CMC4, TST, COA7, ATP5PB, COX4I1, MMAB, ECHDC3, OPA1, APEX1, NSUN2, MRPS33, HOGA1, GSTZ1, SPG7, DNAJA3, ALDH18A1, CPT1C, TRMT2B, COA1, ATPAF1, MAOA, LETM1, HEMK1, SFXN4, EFHD1, COX19, MRPS18B, NT5DC2, MRPL37, CPS1, NDUFA6, MTX2, TIMM8A, NIPSNAP3A, MPC2, VDAC3, TARS2, NDUFAF5, NME4, MTHFS, PDHA2, NEU4, DHTKD1, ATP5F1D, EXOG, MCAT, STARD7, ALKBH1, OXR1, COX7A1, FLAD1, AADAT, AHCYL1, CAT, METAP1D, TOP3A, SCO1, NLN, MRPL23, PRDX3, PDSS1, ATPSCKMT, AGXT, DTYMK, CPT1B, SPRYD4, SDHA, COQ10A, DMGDH, GATC, NDUFAF6, CDK5RAP1, NDUFAB1, SUGCT, HIGD2A, NME3, ATP5F1E, PXMP4, YARS2, AMT, UQCR11, C5orf63, PTCD2, TXN2, MRPL19, SFXN5, KARS1, IVD, SMDT1, ISCA2, NIPSNAP1, ATAD3B, COX5A, NDUFA8, MICU1, VDAC1, MRPL55, ATP23, SLC25A5, ATP5MF, AGPAT4, COQ10B, SLC25A18, BIK, GLRX5, MRPS9, AK2, SFXN2, CYB5B, SDHAF3, TRIT1, GATD3, NDUFB1, MTERF3, OMA1, SLC25A48, MTCH2, CBR3, CRLS1, DARS2, CPOX, ARMC10, COQ3, AFG3L2, GLRX2, THNSL1, NDUFB2, MRPS10, HIBCH, PRSS35, SLC25A25, MRPL17, LETMD1, TSFM, RARS2, PNPT1, TIMM10, DIABLO, MRPL14, PUS1, SLC25A10, GLS, METTL8, DMAC1, TMEM65, SQOR, SHMT2, PRKACA, PRODH2, HAO2, NSUN4, PRKN, SLC25A21, TUFM, ATAD3A, EXD2, MICU3, RMDN1, CYP27A1, CROT, NDUFB10, MRPL2, CYP11A1, MRPL1, MFF, ATP5MC3, NDUFA9, HSD17B4, MPV17, NNT, OAT, PET100, NDUFA11, PGS1, ACAA2, BOLA1, SPTLC2, METTL5, NT5DC3, DNAJC30, DNAJC15, PTCD3, ACO2, MARCHF5, PTGR3, ELAC2, PC, D2HGDH, COX8A, RIDA, PICK1, POLDIP2, MRPS15, TMEM177, LIPT1, ATP5IF1, CASP3, BCKDK, RPIA, MT-CO1, PRELID3B, TRMT1, ACOT13, ATP5MC1, COX4I2, PDK2, ACSS1, NDUFS7, MRPS12, OGDH, COX7B2, PAICS, DUS2, GPT2, COMTD1, ABCD3, BBC3, GUK1, MACROD1, FASN, CASP9, MRPS7, OXNAD1, MRPL34, DUT, MRM2, PUSL1, SLC25A44, MIMS2, NDUFS2, SNAP29, GSR, STYXL1, STOML2, HADHA, TSPO, PRELID3A, ABAT, VWA8, RHOT1, MTFR1L, MT-ND3, ATP5PF, EARS2, ECI2, SPR, MT-ND6, MTCH1, UQCRH, MTFR2, MCU, MT-ND2, LIAS, SLC25A12, TMEM126A, ACAD8, AK4, NUDT9, CLPP, PDK4, GLUD2, DLD, MRPL45, MRPL13, PHYH, MRPL49, IDE, RAB5IF, ACOT2, OGDHL, CHCHD3, NDUFV1, CYP24A1, PPTC7, OXA1L, DNAJC28, MRPS6, IFI27, MRPL51, MTFP1, FECH, ABCD1, THG1L, STX17, MRPS23, SIRT4, LYPLAL1, CISD3, NDUFAF2, PPM1K, HIGD1A, GPAM, ACSM4, TSTD1, MCCC1, SLC25A31, ACAD9, CCDC127, ADCY10, OSBPL1A, GLUD1, HMGCL, SLC25A34, PIGBOS1, NIT2, APOO, COX10, ENDOG, EHHADH, FARS2, SLC25A26, FDX1, MRPL54, SCO2, CMC2, GATM, CHCHD7, SIRT3, BDH1, MCUR1, PDSS2, MT-CO2, FASTK, THEM5, SLC25A42, DNLZ, MRPS24, DHRS2, OXSM, SAMM50, ETFA, POLB, AARS2, NDUFB6, ATP5MG, GOT2, ABHD10, PNPLA8, SPIRE1, ACSM2A, FKBP10, CYP11B1, MRPL38, CBR4, ACSM1, GADD45GIP1, PARS2, MRPL52, ECHDC2, KGD4, ACLY, LARS2, TMEM143, MTRFR, ECSIT, COA8, ALDH9A1, MRPL28, ACP6, GDAP1, MRPL24, AUH, HSD17B10, SDHB, MRPL46, CHCHD6, SPATA19, NDUFS8, COX5B, MIGA2, MTHFD2L, HARS2, MAOB, MRPL41, ARMCX3, SOD2, ACAT1, ATP5PD, MRPS17, MICOS13, LYPLA1, LYRM4, COQ7, MRPL42, LDHD, MRPL15, MTPAP, NOA1, TRIAP1, PYCR1, TOMM22, AIFM1, CPT2, SLC25A28, GATB, LYRM2, ADCK1, DECR1, SARS2, MCCD1, ATP5MC2, IDH3G, ACCS, CLPX, MRRF, GRSF1, PGAM5

Column: 12672_2025_1780_MOESM2_ESM.xlsx-Supplementary_Table_2-The_list_of_differentially_expression_genes_in_the_TCGA-KIRC_retrieved_from_the_GEPIA2_database
Genes (2448): HS6ST1, SLC39A14, RHEX, GPD1, FANCA, CYP4A11, RASD2, TMEM45B, TNNT2, IRX1, TBX15, NPY1R, CD53, DAPL1, CEP170, ALDH1A2, TFEC, TMCC1, CLEC18C, ADAP2, COL3A1, BST2, EHBP1L1, IFFO1, LMO3, LRRN2, CD248, DNAJB13, HIGD1B, SFTA2, SULT1A2, EPCAM, PPP2R2B, TEK, FAM167A, EMB, OVOL2, AQP6, NPIPB4, VSIR, CGREF1, DGAT2, TNFAIP6, LUM, CD74, PSORS1C1, PAPPA, PROM2, BDKRB1, LSP1, BMPR1B, TMEM213, FLRT3, CRABP1, ACAP1, CLMB, SIRPG, MYOF, HIBADH, HEPACAM2, FAM171A1, PLOD1, LIPH, FOXJ1, RAC2, TMEM140, APBB1IP, CTH, SNURF, SIM2, SLA, ATP6V0A4, NFE2L3, LILRB2, BIRC5, QPRT, PCDH12, S100A10, ADAMDEC1, FCER1G, SLC34A1, KCNJ16, CDHR1, FGF7, MT1E, C11orf52, CAT, EFNA3, TMEM45A, BTG2, ARSL, ALB, SEMA6D, CXCL12, RAP2B, HYKK, MSR1, MYZAP, C3orf70, ABCA8, PTPN13, PLG, LILRB1, CHRDL2, N4BP2L1, SIRPB2, AK3, PGK1, HLA-DQB2, SLAMF7, LGI2, IGSF6, FOLH1, SSPN, OR2I1, F12, APOL6, TAGAP, NPM2, IL3RA, CHST13, DUSP4, PLXND1, ADAM8, CACNA2D3, ITGA5, RIT1, CHN2, GNG2, ADAMTS15, FREM2, SLC43A1, DNER, ANKZF1, GPX3, SIGLEC14, SCIMP, TNFSF13B, NPTX2, XPNPEP2, LGALS2, PILRB, GPR176, SERPINA4, MCHR1, PGGHG, CLDN8, CAMK1D, ARHGEF26, PLEKHO1, NLGN1, FA2H, COBL, PLXNB1, FLI1, SOST, HACD3, SLC47A2, DNASE1L3, ADAMTS10, PSMB10, GCNT4, LPXN, SLC15A4, LOX, CTXN1, SCARF1, TAP1, CD69, SEMA3G, GLRX5, CLEC12A, MS4A4A, SEMA3D, BGN, ABCA1, CD3G, SLC22A13, ABCB1, IFI16, FOXI2, PIP5K1B, KDM5D, ADORA3, PTHLH, HRH2, MYO1F, NUPR1, NMI, FMNL3, PKIA, MAP7D3, SYT17, PHKA2, SLC11A1, NRP2, GRB14, CXCL9, B3GNT4, LGALS1, ANO5, FCGR2A, BATF, ABAT, CA8, LIMD2, ADHFE1, HOGA1, NDUFS1, ISLR, DOCK10, PALM3, GMFG, TRNP1, RDH5, PTPN3, KLC3, C5AR1, ADAMTS4, SPOCK1, CDKN2A, RFTN1, SCN1B, OLFML2A, CAPN12, EBF2, PLIN2, NAP1L2, ITPRIP, FCRL6, ANG, COL26A1, GMDS, ABO, NOTCH3, DNAJC12, FMN2, SCD5, HILPDA, CLIC5, PTPRD, MMP9, APEH, CPAMD8, GPR85, SFXN3, DERL3, SLAMF8, PROZ, MICOS10-NBL1, G0S2, HLA-DQA2, ADAP1, SLC16A1, TLR8, SAMD14, ETV7, DNAJC6, RDH10, CKB, ST8SIA4, CEACAM21, COL8A1, PPFIA4, GRIK5, SCARB1, HTRA1, CTHRC1, ACAD8, HSPA6, FCMR, TFPI, PXK, CDC6, CD72, CDH3, OCLN, SPN, TUBA1B, RFC2, PANK1, NRM, P4HA1, MYO9B, CYP26B1, SLC6A20, FBP1, KLRD1, ADA, CPA3, PTGFR, CYFIP2, UBD, TLCD1, TNFAIP3, MFSD6L, NCS1, LY86, SLC34A3, CCDC160, SORT1, SLC5A3, DOK7, SLC1A3, NECTIN4, ANKRD45, TIMD4, SELPLG, PKHD1, LY9, GPRC5A, SMPDL3A, CAB39L, ESRRB, ETV4, GLIS1, GJB1, ECSCR, CHSY3, PPP1R3B, FKBP10, INSR, TMEM52B, CD300LF, GPD1L, TMEM200A, SLC48A1, RASL12, PAQR5, TMPRSS4, IFI44L, SORCS2, TENM1, SPC24, ICAM1, RCN1, ZMYND12, DRAM1, DOCK6, EXOSC5, LST1, DOCK2, HMCN1, GRB10, PARP14, IGFBP3, LINGO1, RAB7B, ZNF503, ITGAX, TP53I11, EIF4EBP1, RRM2, SCUBE1, CRB2, CIART, UTY, TCF21, PPM1K, KLRG2, LPAR6, TFAP2A, IRF7, CACNA2D4, HFE, ANXA1, NPIPB5, MEF2C, SIPA1L2, XAF1, CTNNAL1, TMEM233, SFXN2, IFI44, MAGI3, PLLP, MUC12, MYH14, COL6A3, EVI2A, BIRC7, CCDC13, GATA2, DOCK8, IRF8, AMPH, ACAD11, USP2, SAMHD1, GZMM, ERP27, S1PR1, SNX20, AVPR2, DNAJC22, STAT4, SERPINA5, PXDC1, ARHGAP15, AQP3, TUBA1A, FGFR2, KLRB1, SYP, CRABP2, FHL1, ANXA13, CLNK, MYO10, PVRIG, ADRA1B, TYMS, TFCP2L1, PLAU, HMOX1, FCGR3B, PLEKHB1, SH3BP2, PROX1, ADGRG6, AMT, SIGLEC8, CD40, GUCY1B1, CXCL10, RALYL, BICDL1, AFP, SLC5A8, BBC3, MAP3K15, TNFSF9, USH1C, ANO4, RNF150, COL6A2, HLA-B, HIGD1A, PPP1R13L, RGS18, IGFBP5, ACLY, ADCY7, DEF6, MYO3A, SLC16A7, CLEC5A, INF2, ARHGEF1, CDK18, CAPS, SCNN1G, MAL2, ITGB2, COX4I2, CWH43, MXI1, VSIG8, LZTS1, AGMO, PTPRCAP, MARVELD2, NTNG1, NRARP, VDR, PSTPIP1, KRT19, JAK3, PC, F2RL3, COBLL1, SLPI, ANK2, FUT3, ARHGAP30, APOO, SOWAHA, ADGRV1, AKAP3, IRX3, COL1A2, PEPD, GLIPR1, MYDGF, HLA-DMB, FCGR1A, MPC1, TTYH3, CLEC14A, PDK1, PAG1, SLC25A25, GPR4, HHLA2, UCHL1, TJP3, UGT2A1, RNASET2, NICN1, CLEC18B, RASA3, KLHL13, HCST, KCNJ13, SCIN, MMP11, CASR, COL4A4, MARCKS, LAT2, NBPF8, PRSS3, RNASE2, FMO5, SPHK2, MTCL1, PYCARD, TYRO3, AIF1, RAB15, HAVCR1, CHL1, ERBB2, HSF4, KIF9, HLA-DRB1, EFHD2, MAPK4, JPH2, MATN2, PTPRE, MAP4K4, NCF4, CHODL, MACROD1, NTM, CCL3L3, SLC33A2, ODAM, FAM180A, MRAP2, C1QL1, APLNR, HAMP, SLC37A4, CYP1B1, CYP8B1, SPINK13, DAG1, S1PR4, GJA4, LILRA2, BDH1, FOXC1, EMP3, DAB2, NFKBID, SCNN1B, CAV2, MICALL2, SLC13A3, CCN2, TBX3, LDLR, IDO1, CPNE5, IFNAR2, ATP8B3, SLC5A1, KNG1, MBOAT2, LIX1, CKLF, PHGDH, HLA-E, GSTA1, THRB, CD300A, SLC47A1, LRRC43, HSD3B7, PPP1R3C, EDNRA, AKR7A3, ANGPTL4, WDR72, CMTM4, PLEKHG2, HLA-DPB1, DUSP26, EPB41L4B, FECH, BAX, PRSS23, GMIP, GABRD, ALDH6A1, INPP5D, CD300LG, DNASE1, OLFM4, TPSB2, PIEZO2, WDR54, TMEM72, FOLR3, OAT, DIPK2B, CENPK, GRAMD1C, ATG16L2, CENPU, HOMER1, PYGL, RUNX1, PLAC8, HK2, CCNA2, MEST, NAP1L3, HOMER2, IL2RB, SERPINE1, SEMA6A, NPIPA8, SLC12A1, PPARGC1A, KIF13B, BIN2, NPDC1, CLK4, PDLIM3, PMP22, SLC15A1, HNRNPU, MYH10, APOBEC3G, PLA2G7, CSPG4, OAS1, OLIG1, MECOM, APOH, DUSP1, TNFRSF14, NLRP2, LGI4, CLEC2B, CENPM, AFM, GPT2, ADM2, KCNE3, SLC15A2, DIRAS1, THEMIS2, PLCL1, TBC1D4, PRDM1, RPLP0, COL4A5, DISC1, CYRIA, EFHD1, VAV1, SDS, PAX8, HECW1, FN1, CLDN19, DTX3L, HRG, FAM153A, APOC3, KDR, ACAN, ARHGDIB, FADS3, RAB42, SEC16B, SLC27A3, NMB, GATA3, CDC50B, ITGAM, AMBP, SULF1, MT3, MFAP3L, SUSD1, CDKN2C, NOL3, PTPRO, KRABD3, TMEM255B, FRMD7, ATP6V0E2, CES3, ACADM, HPCAL4, QRFPR, PHYHD1, GPR171, GPC6, ADGRE5, FMNL1, ENAM, ALKAL2, EDA2R, MAN1A1, DLX5, FCGR2C, ALPK2, IL4I1, PCYT2, AIF1L, ENO1, FXYD4, TSPYL5, ENPEP, C1QTNF7, CD109, TLR2, GPRC5B, PINLYP, RBM47, DES, MXD3, CCL5, CCDC178, ITGA4, CXCR3, BNIP3L, LRRC75B, LLGL2, NINL, PLCD4, ALDOA, VSIG2, TUBB6, ACOX2, FRZB, FAM222A, HPGD, SERPINF1, CSF2RA, SLC26A4, BNIP3, TRPV6, L1CAM, CIDEB, KLK1, ALOX5, S100A8, ANKRD9, EVA1C, NKG7, CX3CL1, BIRC3, JAML, KCNK9, PER2, ITK, BEX5, PNCK, H2BC12, COL21A1, OXGR1, HOXB5, PVALB, NIBAN1, FYB1, EPHA3, HOXA7, HECW2, RALGPS1, ANXA3, ANKRD2, TMEM207, PITPNC1, IL33R, EMX1, TUBB2B, HSPB7, CCDC102B, ARPC1B, GBP2, CKMT2, CFAP221, PCDHGC3, SH3GL2, C1orf210, THSD4, SCGB2A1, DDX3Y, PLA2G4A, LCN2, PLD4, PIGR, PLOD2, CALCRL, LDHB, ARHGAP22, CLEC18A, SDC1, SLC23A1, CD6, PTAFR, CA10, CDKN3, CYBA, FLRT1, PAK6, MT1G, C1QTNF6, MCUB, SLC17A4, CLSTN2, CCR5, CA9, TMEM74B, FGF11, RAB37, COLGALT1, TRPV2, ATP6V1A, SLC34A2, ATP2B2, ARHGAP25, POFUT4, PHYKPL, WNK4, PRKCA, ADCY3, HLA-DMA, KLHL14, APLN, HOXD1, ARRDC2, MMP7, PRDX4, EXOC3L4, GM2A, SIGLEC7, ACSM3, HLA-DQB1, IFNGR2, LPCAT1, MPEG1, DPP9, P4HA3, CGNL1, COL4A3, APOD, GAPDH, TLR3, PTGER1, DPYSL3, GJB2, NCKAP1L, HOXB9, CPM, BTN3A2, ST14, MAP7D2, EFNA1, SLC38A3, TNIP1, TMEM92, P2RX7, SERPINA1, DARS1, TMEM44, ITGB6, VTCN1, LDHA, IKZF3, ASS1, ITGAL, MPZL2, TUBAL3, ARHGAP42, TSC22D3, CYP3A5, CD8B, SMIM10L2B, VEPH1, FOXM1, RIN1, ATP1B1, PRF1, HOXA4, ZNF98, CARD11, CREB3L3, MAP9, MNDA, IL32, SEMA5B, KLHL6, MT-CYB, ZNF692, USP53, AP5M1, EPCIP, TEX11, SMOX, ATP6V1G3, TLR7, CADPS2, DMKN, PRR35, PPP1R18, LAT, SLC22A12, MSI2, PGF, CFAP95, ERMP1, ITPR2, ASPDH, BCL9, ELF5, SLC22A15, FXYD3, IL2RG, RGS1, SCN4B, ADGRA2, GAS1, SVEP1, FZD1, TMT1B, IRF6, GCOM1, CHI3L1, CHAC1, TGFB1, STOX1, CA4, CHST15, CASP1, C1orf162, SMIM10, RUNX3, CPE, DEPTOR, NHSL3, GRIK3, CAVIN1, RIMKLA, SLC22A7, SYPL2, FAXC, SOD3, NTRK2, CDKL1, PKMYT1, ADRA2C, EDN1, TGFA, PIPOX, EOMES, GAL3ST3, CAPN15, AOAH, CA2, VAMP5, GNG7, ANGPTL3, GINS2, COXFA4L3, CDCA2, AK1, SIM1, SACK1G, ADTRP, PALD1, THSD7A, PYHIN1, UGT8, DOK1, RAB11FIP4, DDIT4, CES1, NCCRP1, SNX10, SLC25A48, HLA-DPA1, MT-CO2, LDHD, CD2, TRIM22, SNAP25, TMEM164, ACKR1, GIMAP1-GIMAP5, CYP4F2, KCNQ1, GPX2, LRRN4, NIPAL1, COXFA4, TM4SF18, LCN12, PTGES, CDKN1A, NPY5R, CLMN, FTCD, EIF4EBP3, ZNF683, DEGS1, SOX6, NXPH4, WDFY4, LYPD6B, TNFAIP2, INHBB, ATP6V1B1, F2R, NPHS2, MZT2A, INSYN1, LOXL2, CD27, FABP7, SAMD3, TMEM238L, HADH, GBP5, MATCAP1, CD3D, DEGS2, IL7R, UNC5B, ADORA1, BATF3, IGFBP2, ABCC3, HSPB8, MCTP2, TRPA1, KISS1R, KDF1, AMFR, CDON, KCNAB1, HPCAL1, ABTB2, ABCB4, SIGLEC9, DCLK1, PML, BTBD19, PTGR1, NUSAP1, ATP12A, RGS10, KCNE1, UGT2A3, NFASC, PRDM16, FOXJ3, VWA1, ENPP3, STAMBPL1, NUDT4B, COL5A2, CTDSPL, TENT5B, GNA15, CCR2, LIPA, GLDC, COL5A1, JAZF1, RPS6KA6, EVL, ALDOB, CCDC88A, FPR3, AQP5, EGF, CAPN3, DDN, MUC1, SUCNR1, TRPM3, SPRY4, NFAM1, LDLRAD3, FREM1, ELMO1, TRIM15, FJX1, AGMAT, GZMK, F11, GMPR, PCCB, TPX2, GALNT3, F3, CCN6, RRAD, MAB21L4, AUH, CD163L1, SLCO2B1, ENOX1, PDZRN3, TMPRSS2, GIMAP2, CES4A, ALS2CL, GAL3ST4, RAC3, APCDD1L, KSR1, CTSH, TPI1, CXCL13, BUB1, ANTXR1, IL6R, MUC3A, ESRP1, BCL2L10, MAP3K14, STUM, GIMAP4, TASL, CARMIL1, PRC1, NDRG2, APOL1, CPNE2, IL21R, PCK1, POU5F1, LURAP1, STMN3, GABRE, CD37, WNK1, MIF, ZNF395, FBLN7, SLC37A2, UST, LYNX1, GOT2, FABP5, SLC22A6, CETP, KRT7, GRB7, TMEM178A, PBX1, PCDHGB5, VAT1L, GIMAP7, WDR90, TREH, LYZ, CYSLTR1, ABI3, XCL2, SGPP1, SVOPL, FSCN1, MYO6, GPR34, FAM169A, RAPGEF3, CYP39A1, PRR11, CTXN3, LMX1B, SYNE4, SLC16A3, PROM1, PPP1R3G, SLC16A12, HSD11B2, CD7, GUCY1A1, CDH6, ZNF44, SHISA3, SAP30, PDE10A, FAM81A, HLA-C, ADAM28, S100A2, ENO2, REG1A, GPR183, GPR155, POPDC2, TACSTD2, MYADM, GOLGA8A, CKMT1B, MYEOV, NUDT10, RGCC, HSPG2, HLA-DRB5, ANGPT2, S1PR5, COL15A1, ENPP6, ANLN, IGF2BP2, PAPPA2, SYT7, ARID5A, NTN4, SLC30A2, DTX2, CD300C, PPP1R36, NDNF, PABPC1L, C16orf89, HLA-F, ECRG4, PLVAP, IL17RE, ERVMER34-1, CD96, LSAMP, PLEKHO2, CCL4, CCBE1, ATP5MC3, DUSP9, GDF6, SASH3, SIGLEC10, SLC14A1, WT1, ACSL4, CEBPB, OR2A4, NRXN2, FPR1, FGD2, GZMB, ADH1C, TDRD9, MDM2, PTPRC, CKMT1A, MAP6, TPPP2, CLDN14, GLB1L, P3H1, KCNJ10, ETNK2, GGT6, PRLR, MAPT, ADM, AP3S1, GRM8, TAPBP, MYO3B, ATP6V0D2, MTURN, TTR, MT1H, RGN, TRIM9, PADI2, KLHL3, ARG2, LARS2, CARD16, CIMAP1B, GGACT, ATP6V1H, PNMA2, LY96, ACY1, PCSK6, DGKZ, MCCD1, TMPRSS3, P2RY8, DOK2, OSCAR, PRIMA1, FGFBP2, DOK3, TYMP, GZMA, ERGIC1, RNF212, GP2, AFAP1L1, SFXN5, CGN, CCND1, CYGB, SLC43A3, RELB, GJA1, MIOX, TMSB10, POGLUT3, DPT, CD8A, KCNIP3, KIT, RIOX2, TGFBI, GABRP, PEG3, LTF, MALL, FGF9, CST7, TNFRSF1B, TMEM82, CMTM3, NFATC2, LONRF2, RASSF4, ARMH4, AHCYL2, AFMID, ZNF385B, RIMBP2, ACAA1, TNFRSF10B, SEC14L6, PRKAR2B, RGS19, H2BC12L, GRAMD1A, VSIG4, WASF3, IL10RB, PRR15L, SLC6A17, SLC16A5, HLA-A, RASAL3, LILRB3, CLCNKB, ANXA9, UHRF1, VWA7, DIO1, SCN2A, FCGR3A, FRK, PRSS8, RBP2, KCNMB2, IGSF11, CCDC181, NUDT1, TTC36, E2F1, IL16, CEACAM1, MAP4K1, PTP4A3, CCND2, APOBEC3H, CLEC1A, SRGAP3, RHBG, KITLG, PREX1, SLC12A3, TOX, KCNIP1, GGTA1, EZH2, MRPS25, P2RY1, FAM107A, GPC3, ANO1, APOC1, AGT, MYO1G, TNFRSF6B, CD99, EXOC3L1, C3, PTGFRN, CTSS, DPYSL2, PLPP4, USP9Y, MMEL1, CENPH, CXCR6, GSTM5, PDHB, LEPROTL1, CEL, FSTL4, CLUL1, CEMIP2, PALM, CD163, TMC8, SAMD12, GIMAP5, AXL, MLIP, DACT2, SLC2A12, MS4A6A, DYSF, GPR143, PRKCQ, RAB24, FSTL1, EGFR, VWF, UQCRFS1, PLEKHG4, CD3E, MOB3A, ATP2B4, ADAMTSL1, PALS1, SPI1, CFD, STRA6, NLRC5, FAHD2B, TIGIT, ADGRF1, GALNT17, OVCH2, STAC2, CTSZ, CYS1, APOBEC3C, NGF, PLAUR, RIPPLY1, CD200, RASL11B, STK33, CTSV, SLC36A2, NRP1, AKNA, CDH2, ASF1B, AQP2, DEFB1, PARM1, ETS1, PLCXD2, CXCL11, OVOL1, SLC35G2, ACKR3, LAIR1, PCDH17, GOT1, PCDHB10, GSTO2, G6PC1, NNMT, PLCG2, CDS1, BSPRY, ARHGAP24, ADGRE2, BTC, NDRG1, LRRK1, HLA-DQA1, COXFA4L2, MACROH2A2, MPP2, SIRPB1, SLC15A3, NFKB2, FBLN5, CASZ1, IL4R, CYP4A22, CYP27B1, CDH1, GCGR, FAM151A, CHIT1, TPD52L1, LAMA4, VANGL2, MAPK8IP3, APOC2, FLT1, TNFRSF4, CEP55, SLC5A2, BCL6B, LRP1, ERBB4, KCNJ1, UBE2C, EHF, MPP7, AZGP1, SLC13A2, LZTS3, CTXND1, PPP1R1A, PROC, KCNJ2, GBP1, RIC3, HLA-DRA, ARNT2, EFEMP2, ISG20, CD68, PROCR, LY6E, SH3GL1, RBM11, POGLUT2, WNT9B, GNLY, TRAF3IP2, FABP1, DUSP15, SLCO1C1, SEZ6L2, CLEC4A, TSPAN8, HK3, NINJ2, BMP1, IL15RA, LMNB1, HSPA2, SERPINH1, EYA2, WSCD2, GRHL2, ADIRF, SEL1L3, TMEM86A, SLC25A4, ITLN1, ATF3, HEY2, ARHGEF39, TAGLN3, CCDC8, SLC25A35, SLC25A29, DPP6, HPD, ANKRD37, CD84, NDC80, CCL21, NR4A1, YBX3, FBXO2, MYO5C, PDP2, OLFML2B, CXCR4, KCNMA1, GAS2L3, DDX25, KIF20A, PHLDA1, CLRN3, MAL, GAPT, TYRP1, CNGA1, PRODH2, PCDH9, FOXI1, TXNDC5, RAP1GAP2, YWHAH, SLC5A10, SLC7A8, NLRP3, ST6GAL1, VWCE, ESM1, ADSS1, SLC9A2, UGT1A3, IYD, SLC22A8, PAQR7, RELT, UBC, MCOLN3, LCP1, ABTB3, PRUNE2, CD70, MYORG, C1QA, PLK1, GALNT14, SEMA6B, FYB2, NCOA7, CHI3L2, PAGR1, ST6GALNAC2, CORO1A, SLIT2, VCAN, COL4A1, PRELP, MTCP1, PTH1R, MASP1, VAV3, POU2F2, MZB1, PON3, PLA1A, CD48, SACK1F, CADM4, RNF149, GASK1B, OAS3, TRIM14, TSPAN4, PIK3R5, OGDHL, B3GNT5, DACH1, SPRY1, STAP1, FOLR2, FRMD1, PCLAF, PDE1A, GZMH, SLC52A3, HES4, TPP1, DPEP1, SIGLEC1, HUNK, FCGR2B, CLCN5, FDX1, MS4A7, PRRG2, MARVELD1, ARHGAP9, VNN2, CD33, BTN2A2, C4A, FAM47E-STBD1, ENPP2, CCL28, MFNG, GPR15LG, KCNK3, CDH16, PRSS22, ASAP3, DCDC2, CORO2B, KCNK13, MAP3K7CL, ANXA4, INTS6L, KRABD1, MMP14, LAMA2, MAP1B, CSDC2, TPSAB1, HEYL, CYBB, MILR1, LY6G5B, HOXD10, INSIG2, DPEP2, ARRB2, CORO1C, DCN, LCK, SGK2, TNFSF8, C1S, TMC4, PIP4K2C, FDXR, MUC15, ALDOC, VEGFA, JCHAIN, SREBF2, AHNAK2, BTK, SLC4A1, C1orf226, MRLN, COL4A2, HEY1, FBXL8, MYL3, TMEM174, SH3BP1, PDE1B, GULP1, ANXA2R, TMEM176B, PTGER3, PNP, FRAS1, MAGI2, SLC6A19, CSF2RB, RHOBTB3, SLC17A9, EDIL3, MT1X, RNF145, RASSF10, LAPTM5, OAS2, NT5DC3, ANGPTL2, LAG3, FOXS1, MFAP4, CD93, UMOD, PLAAT3, CCL4L2, NR0B2, TUBB2A, EPN3, TMEM38A, GPM6A, PI16, THBS2, DOC2A, SPINK1, CD5, CFAP96, STING1, CHGB, ILDR1, STK32A, L2HGDH, ADAMTSL2, CHRDL1, PRELID2, MAN1C1, CORO7, GAD1, ATP6V1C2, RFLNB, ITM2C, BCO1, BID, NR3C2, RASSF8, PSMB8, HYAL1, LARGE2, SLC2A3, DMRT2, SMTNL2, CD44, FAM184A, DCXR, CX3CR1, SH2B3, STAC3, TGFBR3, SYNM, C19orf33, GGT1, MT1M, C3orf52, LOC102723407, MISP, TSPAN1, DBT, IL12RB1, HCK, HLA-DOB, CAV1, LPAR5, HLA-G, NRBP2, IGSF3, SLC44A4, PLA2G4F, ENTPD1, MAN2B1, KLK7, FAM193B, ADAMTS7, H4C11, CD247, TBXAS1, SPON2, CYP2J2, EVI2B, TRAF3IP3, SLFN13, TMEM273, CD14, GYPC, SUCLG1, COL1A1, SLC16A11, GALNT16, UGT3A1, ZP3, TMEM91, PTTG1, NXPH2, SPAG4, SIT1, IGF2, NHLRC4, GDF15, PSMB9, HOXB3, CBLC, SERPINA3, BARX2, TMEM252, HAVCR2, PCSK1N, ACP3, BEX1, DLL4, CFB, BRINP3, FAM110B, TCAF2, SPARCL1, EPB41L5, GLOD5, CLMP, CALCA, UPK1B, ALOX5AP, SEMA3F, LURAP1L, COL4A6, COL5A3, COL9A2, EIF1AY, SEC24D, PFKFB4, MELK, CDH13, RANBP3L, ANGPTL1, SH2D2A, TGM2, LRP2, COL9A3, SYNJ2BP, RBP7, UQCRC1, CALHM6, CDO1, MKI67, CCL3, SLC38A4, MAOA, MPPED2, FGR, TNNC1, C1QB, DHRS11, CLDN10, SULT1C2, PECAM1, CCDC88B, B4GALNT3, MDK, SIRPA, JPH4, SLC4A9, SLC25A33, ST3GAL6, INPP5J, EML6, SLC29A4, RPS2, AGXT, SAMD11, PPP1R1C, FAP, ABCB6, PLIN5, C4B, ALDH4A1, SLAMF6, NPIPB3, CCL20, VIM, SFRP2, ERO1A, MOXD1, LIPG, TRIM55, RAP1GAP, ATP5F1A, MT-CO3, BAZ1A, EVPL, CDH5, GSTM3, LAYN, RERGL, PSAT1, IGFLR1, ASPHD1, HCLS1, TMSB4Y, BSND, TRPM2, LHX1, LAMC2, ESRRG, PFN2, CDCA7L, IL18BP, PFKM, PCCA, GBP4, EMILIN2, RAB25, DMRTC1B, RHCG, CLCNKA, GJC1, SLC51B, SLC25A30, FCN1, APOBR, CCL18, SLC16A10, FABP6, GLS2, DDI2, FANCI, NID2, PEBP1, DEPP1, GLRB, DSP, EPHA1, BMP2K, PCDHB5, AQP7, TACC3, CLDN11, NR1I3, MET, PTGS1, STK10, VGLL1, DIRAS2, CDC20, IRX2, DAO, CCR1, RNF43, SYNPO, NPNT, BLNK, ATP2C2, CRTAC1, MYBL2, RTP4, SLC9A4, GAL3ST1, AGR2, MAMDC2, CLDN16, NUPR2, SHISA2, NCOR2, PGAM2, LGALS9, TBC1D24, BIK, BTN3A3, RGS5, PKM, PDIA5, FHOD1, C2, SPARC, DDB2, WLS, UNC13D, NUDT4, NAV2, PARVG, RNASE6, BDKRB2, DGKD, CYP24A1, GLIPR2, CPN2, STOM, MICAL1, GPM6B, EBI3, PCP4, WIPF1, AGR3, MCM5, ANK3, ABCG1, ATP1A1, CDHR3, RPL36A, SOSTDC1, CRYAA, DIRAS3, MAPK15, HOXB8, VSIG1, GSTM1, CCSER1, NOS1AP, ADAMTSL4, TLCD3A, SLC39A4, SLC2A1, RPS19, PNMA8A, SLC2A5, ACSF2, ARL4D, C1QC, LILRB4, SORD, SLC6A8, REEP6, SPSB1, METRNL, CPEB4, SCNN1A, SHROOM3, MLKL, IRF2BPL, DTL, PLK2, TYROBP, TESPA1, BCAM, MCAM, RHOH, CNTN3, METTL26, IGLL5, PRR15, TCF4, ESRP2, OLR1, SUSD4, LHFPL2, ERICH4, UBE2L6, NPHS1, SLFN11, ACOT11, TBC1D10C, CTSW, P4HB, PAH, CENPF, ADH1B, FATE1, MUC20, CYP4F3, ACE, SLC17A3, TRIB3, IKBIP, PLAAT2, BMP7, SCD, HMGCS2, BTN3A1, FOXA3, GABARAPL1, MOB1B, PLAT, RASSF2, RACK1, TCIM, WAS, SMIM22, RASD1, ARL4C, SERPINF2, OGN, PPM1H, HS6ST2, PSCA, ADAMTS2, ACTA2, CRIP1, NID1, SLC25A5, FERMT3, FBXL16, B2M, OSMR, HAPLN3, IL20RB, CCDC74A, C14orf132, PLCB2, PLAC9, PRAM1, FAM111B, SFRP1, HS3ST2, OR51E1, SPTBN2, ATP11A, SETMAR, PTPN12, FSTL3, MARVELD3, OASL, NEBL, GABRA2, SLC9A9, NGFR, TREM2, PXDN, FAS, CRIPTO, P2RY13, CCNB2, STC2, TMEM200B, CRHBP, PKP3, TROAP, NKAIN4, ZDHHC2, FCHO1, C1orf116, FXYD5, CYTIP, CNKSR1, KLK6, GPSM3, CD276, RPS14, BMERB1, KLRK1, CDH4, LRRK2, MT1F, TMEM61, NFKBIE, NRK, ISG15, CDKN1C, MRGPRF, VASH1, SLC1A4, TOX3, MTFP1, RAMP1, GPC5, SQOR, C2orf15, UPP2, DTX1, IFI27, LAD1, GYG2, GRAMD4, TIPE2, CLDN7, CD36, PREX2, NELL1, MATK, STAB1, BEX2, SLC60A1, CAPN6, SLC4A11, FBN3, SLC9A3, PMEPA1, FGF1, PDGFRA, CREB5, MUC13, PDLIM1, TSPAN18, GDF7, GPR65, ACSL6, CALB1, TSPAN33, RBP4, CSF1R, TRIM2, JAG2, ARHGEF38, BCKDHB, NREP, EPHX2, CP, LRRC25, TAF1D, TMEM176A, CBLN3, KCTD1, HSPB6, PROS1, SPTB, TIMP1, NEFL, HLX, S100A14, SACK1B, HAPLN1, NCF1, TLN2, BTBD16, PDGFD, ASPNAT, DNAH11, NEK6, CD4, SLC4A3, ADH6, ADAMTS16, RCSD1, KNTC1, NNT, SNX33, HOXD8, CAVIN3, SEMA3B, APOBEC3D, APOLD1, PLOD3, PAQR4, HOXB6, LRRC19, ERRFI1, CSF3R, LYPD6, CNTN1, ABLIM3, MTTP, SPMIP6, TNFAIP8, ACAT1, NCF2, ARHGAP8, HLA-DOA, GPR27, ADGRF3, SMIM5, AP1M2, GIT2, AGAP2, TOP2A, FCAMR, PTGDS, PLEK, PTPRM, RHBDF2, ACTG2, CLEC7A, SLC10A2, TNNI1, RPL36, EGLN3, BCL2A1, ZAP70, CSTA, ACSM5, TRADD, RIN3, COL27A1, MTMR11, AEN, CDHR5, PFKP, SLC29A2, NUAK2, COL23A1, NETO2, EEIG1, MT-ND3, KLF15, SUCLG2, LCP2, ARHGEF6, PCED1B, FAM3B, KCNE4, CLEC2D, C1orf54, C3AR1, PGM5, AFAP1L2, CYP2B6, PLA2R1, C7, RARRES2, CYP17A1, LTB4R, GRK5, CHST11, ATRNL1, LILRA6, CCL11, KLF5, PFKFB2, FKBP11, SLC12A5, HVCN1, SPATA18, CD86, MSC, GNG11, ACADSB, SLC41A2, AURKB, B4GALNT2, TMEM116, IKZF1, PLXDC1, CD1D, RNASE4, KIFC1, GUCA2B, SLA2, SLC19A2, SDC3, SH2D1A, SERPINB9, OXNAD1, LRRC17, FBLN1, PLXNC1, P4HA2, EPS8L1, PDHA1, FBXO17, RHOJ, TLE2, RASSF5, LPIN3, TCEAL2, SLC27A4, TOX2, CDT1, SELENBP1, FAM78A, SCPEP1, NOTCH4, BTNL9, SCGN, NAPSA, WFDC2, TMEM25, LRRC2, PILRA, SLC6A3, PARD3B, CYB5R2, VCAM1, HAO2, CAND2, PPP1R1B, SH3PXD2B, SSC4D, SLC26A7, PHLDA3, TFAP2B, CASP4, PACRG, SLC28A1, CD52, PIK3C2G, PLCXD3, PGBD5, C6orf132, CFP, TM7SF2, CALML3, CDKN2B, OXCT1, IL10RA, ADGRL4, SHMT2, ABHD17C, PLEKHG3, USP46, EHD2, NPIPA1, MYC, C5orf46, EYA4, NRG3, JMY, RGS14, H3C10, BHLHE41, CYTH4, PODXL2, ACOT12, POSTN, CACNA2D2
